Paper: PMC10984954
Gene lists read by software from the paper's tables and supplementary files (Rummagene). Names were converted to human gene symbols, whatever the organism studied; row order is not kept.

Column: 41598_2024_Article_58368.nxml-Table_1-H3_H4_histone_chaperone
Genes (9): ASF1A, HJURP, ASF1B, NPM1, MCM2, DEK, NASP, APLF, DNAJC9

Column: 41598_2024_Article_58368.nxml-Table_2-Variates
Genes (20): HJURP, DEK, NASP, DAXX, CHAF1B, DNAJC9, MCM2, ASF1B, ST6GALNAC4, SUPT16H, ATRX, NPM1, CHAF1A, RBBP4, SSRP1, APLF, CABIN1, ASF1A, HIRA, UBN1

Column: 41598_2024_58368_MOESM1_ESM.xlsx-Supplementary_Figure_S1-Unnamed_1; 41598_2024_58368_MOESM3_ESM.pdf-3-Unnamed_0
Genes (19): CHAF1A, SUPT16H, DEK, UBN1, MCM2, NPM1, ASF1B, CABIN1, ASF1A, CHAF1B, RBBP4, DNAJC9, HIRA, APLF, ATRX, HJURP, DAXX, NASP, SSRP1

Column: 41598_2024_58368_MOESM3_ESM.pdf-2-TF
Genes (23): KDM5B, E2F1, CTCF, MAZ, E2F4, CREB1, ZNF367, IRF3, E2F8, MYBL2, ELK1, YY1, MYC, SP1, GATA1, SETDB1, TEAD4, TCF3, TFDP1, CREM, JUN, FOXM1, MITF
